Source: Rummagene, which extracts columns of genes from supplementary tables. Genes are given as human symbols even where the study used another organism, and not in the table's order.

Genes (8): C12orf57 C2 C3 C4A C5 C6 C7 C9
Column: skab004.nxml--Unnamed_1
Caption: to December 2017 were negligible in comparison with the previous months (Figure 1 and **Table 4**)  Average and maximum absolute changes in EBV and genomic EBV for weaning weight among monthly evaluations in 2017 and evaluations in the previous month for genotyped animals born until December 2016 in the American Angus population1Contrast2C1C2C3C4C5C6C7C8C9C10C11C12

Paper: PMC7867035
